Paper: PMC10216401
Source: Rummagene, which extracts columns of genes from supplementary tables. Genes are given as human symbols even where the study used another organism, and not in the table's order.

Column: biomolecules-13-00785.nxml--Gene_Name
Caption: ROBO1 and a 1.99-fold increase of SLIT2 based on extracted TCGA data shown in **Table 1**  Summary of SLIT/ROBO, TGFB1 and PDGF expression in human primary HCCROBO1ROBO2ROBO3ROBO4SLIT1SLIT2SLIT3TGFB1PDGFAPDGFB
Genes (10): TGFB1, ROBO1, SLIT2, ROBO2, SLIT3, ROBO4, SLIT1, ROBO3, PDGFA, PDGFB
